Paper: PMC8754431
Source: Rummagene, which extracts columns of genes from supplementary tables. Genes are given as human symbols even where the study used another organism, and not in the table's order.

Column: elife-69786.nxml--Antibody
Caption: image PCM1 localization in WT and Wdr35-/- using antibodies and other reagents listed in **Table 1**  List of primary antibodiesARL3ARL13BAc α-tubulinγ-TubulinGFPHis-tagIFT43IFT81IFT88IFT121IFT122IFT139IFT140IFT144MKS1NPHP1PCM1RootletinSNAPα tubulinOther reagentsSiR-tubulinSNAP-TMR
Genes (14): PCM1 ARL3 WDR19 TTC21B IFT122 SNAP25 NPHP1 IFT140 IFT43 WDR35 IFT88 IFT81 ARL13B MKS1
